Gene lists read by software from the paper's tables and supplementary files (Rummagene). Names were converted to human gene symbols, whatever the organism studied; row order is not kept.

Genes (237): ACTR2 ADAR ADGRF1 AIMP1 AK9 ALDH1B1 AMDHD1 AMIGO2 ANKRD28 APBB2 ARF6 ARHGAP20 ARHGAP5 ARHGEF2 ARHGEF37 ASPA BCL11B BCL6 BPTF BROX C17orf107 C1orf115 C21orf91 C6orf120 CACNA1E CAMK2A CCDC39 CCNJ CD84 CDC42SE2 CDH6 CDHR3 CDR2 CEMIP CERS6 CHRNE CILK1 CNNM4 CNRIP1 COG6 CTNNA3 CUL5 CXXC4 CYP19A1 CYP4B1 DBNDD2 DENND10 DERL2 DMRTB1 DNM3 DRAXIN DRG2 DSG4 DTX4 EFR3A EGR1 ELOVL5 ERBB4 F2R FAM110C FAM167A FAM169A FAM89A FER FICD FNDC9 FOXJ2 FUT9 GAB3 GAS2L3 GLI3 GNPDA2 GPC6 GPR161 GREM1 GRIN2B GSG1 GZF1 HELLS HEMK2 HIPK3 HLA-A HLA-DQB2 HNRNPU HS3ST1 HYKK IDI1 IGDCC4 IGLON5 IL6ST IYD KCNAB1 KRABD5 KRT15 KRTAP1-5 LACC1 LAX1 LCA5L LCOR LDAH LDLRAD2 LPGAT1 LRP6 LRRC61 LYPD6 MAP3K2 MAPK13 MC2R MCAT MDFIC MDN1 MFSD1 MINPP1 MKLN1 MOSPD1 MPZL1 MRNIP MRPL42 MT-ND4L MTMR6 MUCL3 MYBL1 MYH15 NECAP2 NEU3 NLE1 NLRP9 NOM1 NYX OR6T1 PALM2AKAP2 PCNP PDPN PEA15 PEG3 PEX10 PEX5L PIGS PIP4P1 PKNOX2 PLA2G15 PLAG1 PLEKHA2 PLN PNPLA3 POFUT4 POLR1A PRKAA2 PRKAR1A PRKCI PRMT9 PROM1 PRRG2 PTBP2 PTCH1 RAB29 RAB31 RAB6A RAB6C RACGAP1 RAD9B RALGPS2 RC3H1 RFX7 RIC3 RPAP1 RPP14 RPS15A RSBN1 RSPO1 RTF2 RTL6 RTP1 S100A7A SAE1 SEC14L1 SEC16B SH3BGRL2 SH3BP5 SHPRH SLAMF1 SLC23A3 SLC35D1 SLC38A2 SLC5A3 SNAI3 SNX19 SNX8 SOCS2 SOCS4 SS18L1 SSTR1 ST8SIA4 SYNDIG1L SYT13 TAC4 TAF1A TAF9B TECTB TEK TENT5C TEX101 TFAP2C THEMIS TINF2 TM9SF2 TM9SF3 TMEM144 TMEM170B TMEM221 TMEM25 TPM4 TRIM71 TRMT13 TRMT2A TSLIG3B TSSK2 TTC22 TULP4 TXNRD1 UBE3C UNC119B UVRAG VPS26A WDFY1 YIPF4 ZBTB37 ZBTB44 ZDHHC21 ZDHHC5 ZNF148 ZNF470 ZNF583 ZNF670 ZNF778 ZNF784 ZSCAN12
Column: 13058_2024_1934_MOESM3_ESM.xlsx-Top_250_results-Unnamed_0

Paper: PMC11656574
